Paper: PMC6664587
Source: Rummagene, which extracts columns of genes from supplementary tables. Genes are given as human symbols even where the study used another organism, and not in the table's order.

Column: 12885_2019_5906_MOESM1_ESM.xlsx-Sheet1-PCR_Name
Caption: Allelic PCR: Approximately **1**  Table S1 PCR primers. (XLSX 9 kb)
Genes (5): ZNF350, CMTM3, FAM50B, TLL1, GLIS3

Column: 12885_2019_5906_MOESM5_ESM.xlsx-Sheet1-DMR_Name
Caption: methylated regions (DMRs) since these are closely linked to both placental development and tumourigenesis [1**5**]  Table S5 Methylation profiles of individual probes mapping within placenta specific imprinted DMRs. (XLSX 60 kb)
Genes (69): ZFP90, EFCAB10, FGF8, CYP2J2, CCDC71L, FGF14, IL12RB2, AGO1, FAM174B, MOCS1, SPHKAP, NECAB3, ZNF578, INSC, SFRP2, ST8SIA1, EGR4, SH3BP2, AGBL3, TTC39A, FGF12, MCCC1, ZBTB46, SORD, THSD7A, ARMC3, DNMT1, RGMA, NPY, CABIN1, KCNQ1, ZNF396, FGF18, PAK1, CYB5R2, AIFM2, TMEM247, ACCS, ZC3H12C, EMILIN2, FAM149A, OPCML, GRIK4, TMEM17, CACNA1A, GADL1, SIAH1, PURA, CD83, SNCB, N4BP2L1, FAM20A, PKIA, CACNA1C, RASGRF1, DLGAP2, NUDT12, COL26A1, INSYN2A, C12orf42, CMTM3, BANK1, RARB, HECW1, RASGEF1A, DCAF10, ZNF385D, DOCK10, ZFAT

Column: 12885_2019_Article_5906.nxml--Gene_Name
Caption: DNA prepared from the malignant cells that carry any of these apparent mutations (Table **1**)  Results of WGS of the choriocarcinoma and placentaGIGYF2LOC101929543LOC101928951ANKRD20A5PNBPF9C6IQSEC3IGFBP3
Genes (5): C6, NBPF9, GIGYF2, IGFBP3, IQSEC3
